Gene lists read by software from the paper's tables and supplementary files (Rummagene). Names were converted to human gene symbols, whatever the organism studied; row order is not kept.

Genes (530): ABCA1 ABCA13 ACOT9 ACP3 ACSL1 ACVRL1 ADAM15 ADAMTS2 ADAP2 ADIPOR1 ADM ADORA3 AGPAT2 AHSP AKIRIN2 ALOX5 AMPH AMY1A ANG ANKRD33 ANXA3 ANXA4 ARG1 ARHGAP18 ARHGAP24 ARL4A ASF1B ASGR2 ASPM ATG7 ATL3 ATP6V0A1 ATP6V1A AURKB AZU1 B4GALT5 BAMBI BCL3 BEX1 BIRC5 BLVRA BLVRB BMP2K BNIP3L BPI BST1 BTG3 BTLA BUB1 C1QB C1QC C2 C3AR1 C5AR1 CA1 CA4 CAMK1G CAMP CAPG CAPZA1 CARD16 CAT CAV1 CCL2 CCNA2 CCNB2 CCR1 CCR2 CD14 CD163 CD164 CD19 CD24 CD38 CD58 CD68 CD79B CDA CDC20 CDC45 CDCA5 CDCA7 CDK1 CDKN3 CDT1 CEACAM1 CEACAM6 CEACAM8 CEBPA CEBPE CENPM CENPN CEP55 CES1 CFP CHEK1 CHI3L1 CHMP5 CHPT1 CIAO2A CIMAP1B CITED4 CKAP4 CKS2 CLEC12A CLEC4D CLEC7A CLIC4 CMPK2 CNIH4 COCH COL17A1 COPS2 COX7B CPNE8 CRACR2B CREB5 CREG1 CSF2RA CSTA CTNNAL1 CTSD CTSG CYB5R4 CYFIP1 CYP4F3 DCAF13 DCLRE1A DDX60 DDX60L DEFA4 DERA DESI1 DHDDS DHRS9 DICER1 DIPK1B DLGAP5 DMXL1 DOK3 DRAM1 DSE DTL DYSF E2F2 EAF2 ECHDC3 ECT2 EDEM3 EGR1 EHD4 EIF1B EIF2AK2 ELANE ELL2 EMILIN2 ENTPD1 EPHB2 EPSTI1 ERO1A ETNK1 EVI2B EZH2 F11R F5 FABP5 FAH FAM89A FAR2 FBN2 FBXO6 FCGR1A FCGR2A FCN1 FCRL5 FEN1 FES FH FHL2 FPR2 FSCN1 FUT4 FXYD6 G3BP1 GABARAPL2 GADD45A GADD45B GAPDH GBP1 GCA GINS2 GLB1 GMNN GNA15 GNB4 GNG10 GNG7 GPER1 GPR160 GPR84 GRINA GRN GSN GYPE H1-0 H1-2 H2AC18 H2BC12 H2BC17 H2BC5 H4C14 H4C5 H4C8 HAL HBD HBM HCK HEBP2 HEMGN HERC5 HERC6 HERPUD2 HESX1 HHEX HIF1A HJURP HK2 HLX HMGA1 HMGB1 HMGB2 HMMR HNRNPC HNRNPLL HP HPSE HSPA1A HSPA4 HTATIP2 ICA1 ID1 IDH1 IFI27 IFI27L2 IFI35 IFI44 IFI44L IFI6 IFIH1 IFIT1 IFIT1B IFIT3 IFITM2 IFITM3 IFNGR2 IGF2BP3 IL1R2 IL1RN IMPA2 IRAK3 IRF4 IRF7 ISG15 ITFG1 ITGAM JDP2 JUP KBTBD11 KIF11 KLHL14 KLHL2 KPNA2 KYNU LACTB LAMP2 LAMP3 LAP3 LAPTM4B LCN2 LGALS3 LGALS3BP LGALS8 LHFPL2 LILRA2 LILRA6 LILRB4 LMO2 LRG1 LRP3 LTBR LTF LXN LY6E LYPLA1 MACROH2A1 MAD2L1 MAFB MAOA MCM4 MCTS1 MED25 MELK MERTK MGST1 MGST2 MMP8 MMP9 MOB1A MOSPD2 MOXD1 MPO MRPL15 MS4A1 MS4A4A MSRB1 MTDH MTMR3 MX1 MYB MYL6B MYOF NACC2 NAGK NAIP NCAPG NCF2 NCF4 NEXN NFIL3 NHLRC2 NIBAN2 NME1 NMI NOTCH2 NPL NQO2 NTSR1 NUSAP1 OAS1 OAS2 OAS3 OASL OIP5 OLFM4 OLFML2A OLR1 OPLAH OR2B2 ORM1 OSBP2 OTOF PADI4 PAPSS1 PAQR4 PARM1 PARP14 PARP9 PCLAF PCNA PCOLCE2 PDHX PDIA5 PDLIM7 PGLYRP1 PI4K2B PIK3AP1 PIM3 PIP4P2 PIWIL4 PLD3 PLEKHF2 PLK4 PLPP5 PLSCR1 PLXDC2 POLQ POU2AF1 PPARG PRC1 PRDX4 PRTN3 PTMA PTPRO PTTG1 PYGL QPCT QSOX1 RASGRP3 RBBP4 RBBP8 RBM47 REC8 RELB RENBP RETN RGS1 RIN2 RNASE1 RNASE2 RNASE3 RNASE4 RNASE6 ROCK1 RPL29 RPS7 RSAD2 S100A11 S100A12 S100A6 S100A8 S100P SAMD9L SAMSN1 SAP30 SAR1B SCO2 SCPEP1 SDHD SEC23B SEC24A SERPINB1 SERPINB10 SERPINB2 SGPP2 SIGLEC1 SIGLEC16 SIGLEC5 SIRPA SLC16A3 SLC22A15 SLC22A4 SLC26A8 SLC2A11 SLC2A5 SLC30A1 SLC35A5 SLC36A1 SLC38A10 SLC44A1 SLC71A1 SLFN11 SLPI SMARCD3 SNX8 SORT1 SP110 SPATS2L SPCS3 SQOR ST3GAL6 ST6GALNAC4 STAG3 STAP1 STAT1 STK17B STRADB STX7 SUB1 SUMO1 SWAP70 TACC3 TACSTD2 TAF9 TAGAP TALDO1 TANK TBC1D2 TCEAL9 TCN2 TDRD9 TENT5A TFAM TFDP1 TFE3 TFF3 TIMD4 TIMP2 TK1 TLR1 TLR4 TLR7 TLR8 TMEM144 TMEM167A TMEM45A TMT1A TNFAIP6 TNFRSF13C TNFSF13B TNS3 TOP2A TP53I3 TPST1 TPX2 TRIB1 TRIM25 TRIM7 TRIP13 TRIP6 TSNAX TSPAN13 TSPO TUBB2A TXN TXNDC5 TXNL1 TYMP TYMS UAP1L1 UBA3 UBE2C UBTD1 UHRF1 UQCRB UQCRFS1 UQCRH USP18 USP6NL VNN1 VPREB3 VSIG4 WASHC4 WFDC1 WSB2 YBX3 YOD1 YWHAH ZBTB32 ZDHHC12 ZYX
Column: 13075_2016_1050_MOESM1_ESM.xlsx-552_common_up_genes_list-Data_Supplement_S1-1

Genes (855): ABCA1 ABCA13 ABCB9 ACOT9 ACOX1 ACOX2 ACP3 ACSL1 ACSL4 ACVRL1 ADAM15 ADAMTS2 ADAP2 ADAR ADIPOR1 ADM ADORA3 AGPAT2 AGPS AGTRAP AHCY AHSP AKIRIN2 ALAS2 ALCAM ALDH1A1 ALDH2 ALOX15B ALOX5 ALPK1 AMPH AMY1A AMY1B ANG ANKRD22 ANKRD33 ANKRD34B ANP32A ANXA3 ANXA4 APAF1 APOBEC3A AQP10 AQP9 ARG1 ARHGAP18 ARHGAP24 ARHGAP5 ARID3A ARL4A ASF1B ASGR2 ASPM ATAD2 ATF4 ATG7 ATL3 ATP6V0A1 ATP6V1A ATP8B4 AURKA AURKB AZU1 B4GALT5 BAMBI BASP1 BCAT1 BCL2L11 BCL3 BCL6 BEX1 BIRC5 BLK BLVRA BLVRB BMP2K BNIP3L BPI BRI3 BRSK1 BST1 BTG3 BTLA BUB1 C1GALT1 C1QB C1QC C2 C3AR1 C5AR1 CA1 CA4 CALHM6 CAMK1G CAMP CAPG CAPN1 CAPZA1 CARD16 CARHSP1 CAT CAV1 CCL2 CCL8 CCNA2 CCNB2 CCNE2 CCNF CCNH CCR1 CCR2 CD14 CD163 CD164 CD177 CD19 CD24 CD300C CD302 CD33 CD38 CD46 CD55 CD58 CD63 CD68 CD79A CD79B CD93 CDA CDC20 CDC45 CDCA5 CDCA7 CDK12 CDKN3 CDT1 CEACAM1 CEACAM6 CEACAM8 CEBPA CEBPB CEBPD CEBPE CENPA CENPE CENPM CENPN CEP55 CES1 CFC1B CFP CHEK1 CHI3L1 CHMP5 CHPT1 CIAO2A CIMAP1B CITED4 CKAP2L CKAP4 CKS2 CLEC12A CLEC1B CLEC4D CLEC7A CLIC4 CLTC CMPK2 CNIH4 COCH COL17A1 COPS2 COX7B CPNE3 CPNE8 CRACR2B CREB5 CREG1 CRISP3 CSF2RA CSRNP1 CSTA CTNNAL1 CTSD CTSG CTSH CXCL1 CYB5R4 CYFIP1 CYP1B1 CYP2J2 CYP4F3 CYSLTR1 DAPP1 DCAF12 DCAF13 DCLRE1A DDA1 DDX60 DDX60L DEFA1 DEFA1B DEFA3 DEFA4 DEPDC1B DERA DESI1 DHDDS DHRS9 DHX58 DICER1 DIPK1B DLGAP5 DMXL1 DNAJC10 DNASE1L1 DOK3 DPYD DRAM1 DSE DTL DYSF E2F2 EAF2 ECHDC1 ECHDC3 ECT2 EDEM3 EEF1B2 EGR1 EHD4 EIF1AX EIF1B EIF2AK2 ELANE ELL2 EMILIN2 EMP1 ENTPD1 EPB42 EPHB2 EPSTI1 ERO1A ETNK1 EVI2B EXO5 EZH2 F11R F12 F5 FABP5 FAH FAM13A FAM20C FAM89A FANCI FAR2 FBN2 FBXO6 FCAR FCGR1A FCGR2A FCGRT FCN1 FCRL5 FEN1 FES FFAR2 FH FHL2 FKBP1A FLVCR2 FNDC3A FPR1 FPR2 FRAT2 FSCN1 FUT4 FXYD6 G3BP1 GABARAPL2 GADD45A GADD45B GADD45G GAPDH GBA1 GBP1 GCA GCNT2 GGH GINS2 GK GLB1 GLDC GLRX5 GMNN GMPR GNA15 GNB4 GNG10 GNG5 GNG7 GPBP1L1 GPER1 GPR160 GPR84 GRINA GRN GSN GSPT1 GYPB GYPE H1-0 H1-10 H1-2 H2AC18 H2AC20 H2AC8 H2BC12 H2BC17 H2BC5 H2BC9 H4C14 H4C5 H4C8 HAL HBD HBE1 HBEGF HBM HCK HEBP2 HELZ2 HEMGN HERC5 HERC6 HERPUD2 HESX1 HHEX HIF1A HIGD1A HJURP HK2 HK3 HLA-G HLX HMBS HMGA1 HMGB1 HMGB2 HMMR HNRNPC HNRNPLL HP HPS1 HPSE HSPA1A HSPA4 HTATIP2 HYAL3 ICA1 ID1 IDH1 IER2 IFI27 IFI27L1 IFI27L2 IFI35 IFI44 IFI44L IFI6 IFIH1 IFIT1 IFIT1B IFIT2 IFIT3 IFITM2 IFITM3 IFNGR2 IGF2BP3 IGLL1 IL15 IL1R2 IL1RN ILK IMPA2 IRAK3 IRF2 IRF4 IRF7 ISG15 ITFG1 ITGAM ITM2A JAK2 JCHAIN JDP2 JUP KBTBD11 KCTD14 KIF11 KIF20A KLF10 KLHL14 KLHL2 KPNA2 KYNU LACTB LAMP2 LAMP3 LAP3 LAPTM4B LAT2 LCN2 LDHA LGALS3 LGALS3BP LGALS8 LGALS9 LGALSL LHFPL2 LILRA2 LILRA5 LILRA6 LILRB4 LMNB1 LMO2 LPAR1 LRG1 LRP10 LRP3 LRRK2 LSM5 LSM6 LTA4H LTBR LTF LXN LY6E LY86 LY96 LYL1 LYPLA1 LYZ MACROH2A1 MAD2L1 MAD2L1BP MAFB MAOA MAP1LC3A MAP2K3 MAPK6 MARCHF1 MARCHF8 MARCKS MCM10 MCM2 MCM4 MCTS1 MED25 MEFV MEGF9 MELK MERTK MFF MFGE8 MGAM MGST1 MGST2 MMP8 MMP9 MND1 MNDA MOB1A MOSPD2 MOXD1 MPDU1 MPO MRPL15 MRPL19 MRPL42 MRPL44 MS4A1 MS4A3 MS4A4A MS4A6A MSRB1 MT1F MTARC1 MTDH MTHFD1L MTHFD2 MTMR3 MUC1 MUC6 MX1 MX2 MYB MYD88 MYL6B MYOF NACC2 NAGK NAIP NCAPG NCF2 NCF4 NCOA7 NDUFB9 NEK2 NEXN NFE2 NFIL3 NHLRC2 NIBAN2 NIPSNAP3A NLRP12 NME1 NMI NOD2 NOP10 NOTCH2 NPL NQO2 NTSR1 NUCB2 NUSAP1 NXT2 OAF OAS1 OAS2 OAS3 OASL OGFRL1 OIP5 OLFM4 OLFML2A OLIG1 OLR1 OPLAH OR2B2 ORM1 OSBP2 OSBPL10 OSCAR OTOF P2RX1 PADI4 PANX2 PAPSS1 PAQR4 PARM1 PARP14 PARP9 PCK2 PCLAF PCNA PCOLCE2 PDCD10 PDHX PDIA5 PDLIM7 PEPD PFKFB3 PGAM4 PGD PGK1 PGLYRP1 PGM2 PHC2 PHGDH PI4K2B PIK3AP1 PIM3 PIP4P2 PIP5K1B PIWIL4 PKM PLD3 PLEKHF2 PLEKHM2 PLIN3 PLK4 PLP2 PLPP5 PLSCR1 PLXDC2 PMAIP1 PNKD PNPLA2 POC1A POLE2 POLQ POU2AF1 PPARG PPIB PPP2CB PPT1 PRAM1 PRC1 PRDX1 PRDX3 PRDX4 PRPS2 PRTN3 PSAT1 PTMA PTPN20 PTPRO PTTG1 PUDP PYGL QPCT QSOX1 RAB32 RAB3IL1 RAD21 RAD51AP1 RAP1GAP RASGRP3 RASSF2 RBBP4 RBBP8 RBM18 RBM47 RBP7 REC8 RELB RENBP RETN RFESD RGL1 RGS1 RHEB RHOB RIN2 RNASE1 RNASE2 RNASE3 RNASE4 RNASE6 RNASEH2B RNF10 RNF135 RNF24 ROCK1 ROPN1L RP2 RPL29 RPLP1 RPS7 RRAGD RRM2 RRM2B RRP12 RSAD2 RUNDC3A S100A11 S100A12 S100A6 S100A8 S100P S1PR3 SAMD9L SAMSN1 SAP30 SAR1B SCAND1 SCD SCO2 SCPEP1 SDC1 SDHD SEC14L1 SEC23B SEC24A SEC24D SELENBP1 SERPINB1 SERPINB10 SERPINB2 SERPINB8 SERPING1 SESN3 SESTD1 SF3B6 SGPP2 SHTN1 SIAH2 SIGLEC1 SIGLEC16 SIGLEC5 SIRPA SIRPB1 SKAP2 SLBP SLC16A3 SLC22A15 SLC22A16 SLC22A4 SLC26A8 SLC27A2 SLC2A11 SLC2A3 SLC2A5 SLC30A1 SLC35A5 SLC36A1 SLC38A10 SLC44A1 SLC4A1 SLC71A1 SLFN11 SLITRK4 SLPI SMARCD3 SMC3 SMC4 SMC6 SNX10 SNX3 SNX8 SOCS3 SOD2 SORT1 SP110 SP3 SPATS2L SPCS3 SPDYE1 SPI1 SQOR SRXN1 ST3GAL6 ST6GALNAC4 STAG3 STAP1 STAT1 STAT2 STIL STK17B STRADB STX11 STX3 STX7 SUB1 SULT1A3 SULT1A4 SUMO1 SUMO2 SWAP70 TACC3 TACSTD2 TAF9 TAGAP TALDO1 TANK TBC1D2 TCEAL9 TCN1 TCN2 TDRD7 TDRD9 TENT5A TENT5C TERF1 TESMIN TFAM TFDP1 TFE3 TFF3 TFPI TGM2 TIMD4 TIMM23 TIMP2 TK1 TLR1 TLR4 TLR7 TLR8 TMED7 TMEM121B TMEM144 TMEM167A TMEM45A TMOD1 TMSB4X TMT1A TNFAIP6 TNFRSF13C TNFRSF17 TNFSF13B TNS3 TOP2A TP53I3 TPST1 TPX2 TRIB1 TRIM10 TRIM25 TRIM6 TRIM7 TRIP13 TRIP6 TSC22D1 TSNAX TSPAN13 TSPO TTK TUBA1B TUBB2A TXN TXNDC17 TXNDC5 TXNL1 TYMP TYMS UAP1L1 UBA3 UBE2C UBE2J1 UBE2T UBTD1 UHRF1 UNC93B1 UQCRB UQCRFS1 UQCRH USP18 USP6NL VASP VIM VNN1 VPREB3 VPS26A VSIG4 VSTM1 WASHC4 WFDC1 WSB2 XAF1 YBX3 YIPF4 YOD1 YWHAE YWHAG YWHAH YY1 ZBTB32 ZBTB7B ZDHHC12 ZDHHC19 ZYX
Column: 13075_2016_1050_MOESM1_ESM.xlsx-upregulated_genes_NC_vs_SLE-Data_Supplement_1-2

Genes (789): ABCA1 ABCA13 ABL1 ACOT9 ACOX1 ACP3 ACSL1 ACSL4 ACVRL1 ADA2 ADAM15 ADAMTS2 ADAP2 ADIPOR1 ADM ADORA3 AGPAT2 AGTRAP AHCY AHSP AKIRIN2 ALCAM ALDH1A1 ALDH2 ALDOA ALOX15B ALOX5 AMPH AMY1B AMY1C ANG ANKRD33 ANP32A ANXA2 ANXA3 ANXA4 AP2S1 APH1A ARG1 ARHGAP18 ARHGAP24 ARL4A ARRDC4 ASF1B ASGR2 ASPM ATF4 ATG7 ATL3 ATP5F1C ATP6V0A1 ATP6V0B ATP6V1A ATP6V1B2 AURKB AZU1 B4GALT5 BAMBI BCAT1 BCCIP BCL3 BEX1 BIRC5 BLK BLM BLVRA BLVRB BMP2K BNIP3L BPI BRI3 BST1 BTG3 BTLA BUB1 C1GALT1 C1QB C1QC C2 C3AR1 C5AR1 CA1 CA4 CAMK1G CAMP CAPG CAPZA1 CARD16 CAT CAV1 CCL2 CCNA2 CCNB2 CCNL1 CCR1 CCR2 CD14 CD163 CD164 CD19 CD1D CD22 CD24 CD302 CD33 CD38 CD46 CD58 CD63 CD68 CD72 CD79B CD93 CDA CDC20 CDC45 CDCA5 CDCA7 CDK14 CDKN3 CDT1 CEACAM1 CEACAM6 CEACAM8 CEBPA CEBPD CEBPE CENPM CENPN CEP55 CES1 CFP CHEK1 CHI3L1 CHMP2A CHMP5 CHPT1 CIAO2A CIMAP1B CITED4 CKAP4 CKS2 CLEC12A CLEC4D CLEC7A CLIC1 CLIC4 CLTC CMPK2 CNIH4 COCH COL17A1 COLGALT1 COPS2 COX7B CPNE8 CRACR2B CREB5 CREG1 CSF2RA CST3 CSTA CTNNAL1 CTSB CTSD CTSG CTSH CYB5R4 CYBB CYC1 CYFIP1 CYP1B1 CYP4F3 DAPP1 DCAF13 DCLRE1A DDIT3 DDX60 DDX60L DEFA1 DEFA1B DEFA3 DEFA4 DENND1A DENND5B DERA DESI1 DHDDS DHRS9 DICER1 DIPK1B DLD DLGAP5 DMXL1 DNAJC10 DNASE1L1 DOK3 DPYD DRAM1 DSE DTL DYSF E2F2 EAF2 ECHDC1 ECHDC3 ECT2 EDEM3 EEF1B2 EGR1 EHD4 EIF1B EIF2AK2 EIF3M EIF4A1 ELANE ELL2 EMILIN2 ENTPD1 EPHB2 EPSTI1 ERO1A ETNK1 EVI2A EVI2B EZH2 F11R F5 FABP5 FAH FAM20C FAM89A FAR2 FBN2 FBXL5 FBXO6 FCGR1A FCGR2A FCGRT FCN1 FCRL5 FEM1B FEN1 FES FH FHL2 FKBP15 FPR1 FPR2 FSCN1 FTL FUCA2 FUT4 FXYD6 G3BP1 G6PD GAA GABARAPL2 GADD45A GADD45B GAPDH GBP1 GCA GCOM1 GINS2 GLB1 GLIPR1 GLT1D1 GMNN GNA15 GNB4 GNG10 GNG5 GNG7 GPER1 GPR160 GPR84 GPX1 GPX4 GRINA GRN GSN GYG1 GYPE H1-0 H1-10 H1-2 H2AC18 H2AC8 H2BC12 H2BC17 H2BC5 H4C14 H4C5 H4C8 HAL HAT1 HBD HBM HCFC1R1 HCK HDAC9 HEBP2 HELZ2 HEMGN HERC5 HERC6 HERPUD2 HESX1 HEXB HHEX HIF1A HJURP HK2 HK3 HLA-G HLX HMGA1 HMGB1 HMGB2 HMMR HNRNPC HNRNPLL HP HPSE HSPA1A HSPA4 HTATIP2 HTRA1 HVCN1 ICA1 ID1 IDH1 IER2 IFI16 IFI27 IFI27L2 IFI35 IFI44 IFI44L IFI6 IFIH1 IFIT1 IFIT1B IFIT3 IFITM2 IFITM3 IFNGR2 IGF2BP3 IGLL1 IL15 IL17RA IL1R2 IL1RN ILK IMPA2 IRAK3 IRF4 IRF7 ISG15 ITFG1 ITGAM ITM2A JAK2 JDP2 JUP KBTBD11 KCTD12 KIF11 KIF23 KLF10 KLHL14 KLHL2 KPNA2 KYNU LACTB LAMP2 LAMP3 LAP3 LAPTM4B LARP7 LAT2 LCN2 LDHA LGALS3 LGALS3BP LGALS8 LGALS9 LHFPL2 LILRA2 LILRA6 LILRB4 LIPA LMO2 LRG1 LRP3 LRRK2 LSM6 LTA4H LTBR LTF LXN LY6E LY86 LYPLA1 LYPLAL1 LYZ MACROH2A1 MAD2L1 MAFB MAOA MARCHF1 MCM4 MCTS1 MED25 MELK MERTK METTL9 MGST1 MGST2 MICU1 MID1IP1 MMP8 MMP9 MNDA MOB1A MOSPD2 MOXD1 MPDU1 MPO MRPL12 MRPL15 MRPL23 MRPL47 MS4A1 MS4A4A MS4A6A MSRB1 MTARC1 MTDH MTMR3 MX1 MYB MYD88 MYL6B MYO1G MYO7A MYOF NAA38 NAA50 NACC2 NAGA NAGK NAIP NCAPG NCF2 NCF4 NDUFB9 NETO2 NEXN NFIL3 NHLRC2 NIBAN2 NIPSNAP3A NLRP12 NME1 NMI NOD2 NOTCH2 NPL NQO2 NRG1 NRROS NTSR1 NUDT18 NUMB NUSAP1 NXT2 OAF OAS1 OAS2 OAS3 OASL OGFRL1 OIP5 OLFM4 OLFML2A OLIG1 OLR1 OPLAH OPN3 OR2B2 ORM1 OSBP2 OSCAR OTOF OTULINL PADI4 PAPSS1 PAQR4 PARM1 PARP14 PARP9 PCCB PCK2 PCLAF PCNA PCOLCE2 PDCD1 PDCD10 PDHX PDIA5 PDLIM7 PELI1 PEPD PGAM4 PGD PGK1 PGLYRP1 PI4K2B PIK3AP1 PIM3 PIP4P2 PIP5K1B PIWIL4 PKM PLD3 PLEKHF2 PLEKHM2 PLK4 PLPP5 PLPPR2 PLSCR1 PLXDC2 PLXNB2 PMAIP1 PMF1 PNKD PNPLA2 POLQ POU2AF1 PPARG PPIB PPP2CB PPP4R1 PRAM1 PRC1 PRDX1 PRDX3 PRDX4 PRTN3 PRUNE2 PSMA3 PSMA6 PTAFR PTMA PTPN20 PTPRO PTTG1 PYCARD PYGL QPCT QSOX1 RAB32 RAB34 RAB5C RASGRP3 RASSF2 RBBP4 RBBP8 RBM47 RBM7 RBP7 REC8 RELB RENBP RETN RGS1 RGS19 RHEB RHOB RHOG RHOT1 RIN2 RNASE1 RNASE2 RNASE3 RNASE4 RNASE6 RNASEH2B RNF130 RNF135 RNF24 RNH1 ROCK1 ROPN1L RP2 RPL26L1 RPL29 RPS24 RPS7 RRM2B RRP12 RSAD2 RTN3 RTN4 S100A11 S100A12 S100A4 S100A6 S100A8 S100A9 S100P S1PR3 SAMD4A SAMD9L SAMSN1 SAP30 SAR1B SASH1 SAT2 SCAND1 SCO2 SCPEP1 SDCBP SDHD SEC23B SEC24A SEC24D SERPINB1 SERPINB10 SERPINB2 SERPINB8 SERTAD3 SESTD1 SF3B6 SGPP2 SHKBP1 SIAH2 SIGLEC1 SIGLEC14 SIGLEC16 SIGLEC5 SIRPA SKAP2 SLBP SLC16A3 SLC22A15 SLC22A4 SLC24A4 SLC26A8 SLC2A11 SLC2A5 SLC2A9 SLC30A1 SLC35A5 SLC36A1 SLC38A10 SLC43A3 SLC44A1 SLC50A1 SLC71A1 SLC7A7 SLFN11 SLITRK4 SLPI SMARCB1 SMARCD3 SMC6 SNX10 SNX8 SORT1 SP110 SPATS2L SPCS3 SQOR SRXN1 ST3GAL6 ST6GALNAC4 STAB1 STAG3 STAP1 STAT1 STK17B STRADB STX10 STX11 STX7 SUB1 SULF2 SULT1A1 SULT1A2 SULT1A3 SULT1A4 SUMO1 SUMO2 SWAP70 SYK TACC3 TACSTD2 TAF9 TAGAP TALDO1 TANK TBC1D2 TCEAL9 TCL1A TCN2 TDRD9 TENT5A TESC TFAM TFDP1 TFE3 TFF3 TFPI TIMD4 TIMM23 TIMP2 TK1 TLR1 TLR4 TLR5 TLR7 TLR8 TMEM121B TMEM144 TMEM167A TMEM45A TMSB4X TMT1A TNFAIP6 TNFRSF13C TNFSF13B TNS3 TOP2A TP53I3 TP53INP1 TPST1 TPX2 TRIB1 TRIM25 TRIM7 TRIP13 TRIP6 TSNAX TSPAN13 TSPO TUBA3D TUBB2A TXN TXNDC5 TXNL1 TYMS TYROBP UAP1L1 UBA3 UBA6 UBALD2 UBE2C UBTD1 UHRF1 UQCRB UQCRC1 UQCRFS1 UQCRH USP18 USP6NL VASP VCAN VIM VNN1 VPREB3 VPS25 VSIG4 WASHC4 WFDC1 WSB2 YBX3 YOD1 YRDC YWHAE YWHAG YWHAH ZBTB32 ZDHHC12 ZNF106 ZNG1E ZYX
Column: 13075_2016_1050_MOESM1_ESM.xlsx-upregulated_genes_NC_vs_SLE_LN--Data_Supplement_1-3

Genes (941): ABCA1 ABCA13 ABCB6 ABCB9 ABHD5 ACOT9 ACOX2 ACP3 ACSL1 ACSS2 ACVRL1 ADAM15 ADAMTS2 ADAP2 ADAR ADCY3 ADGRG3 ADIPOR1 ADM ADORA3 AEN AGPAT2 AGPS AHSP AK2 AKIRIN2 ALAS1 ALAS2 ALDH4A1 ALG13 ALOX5 ALPK1 AMPH AMY1A AMY1B ANG ANKRD22 ANKRD33 ANKRD34B ANLN ANXA3 ANXA4 AP1B1 APOBEC3A AQP10 AQP9 ARG1 ARHGAP18 ARHGAP24 ARHGAP5 ARID3A ARL4A ARPC5 ARSA ARSB ASF1B ASGR2 ASPM ATAD2 ATF5 ATG7 ATL3 ATP5F1B ATP5MF ATP6V0A1 ATP6V0C ATP6V1A ATP8B4 AURKA AURKAIP1 AURKB AZU1 B4GALT5 BAG6 BAMBI BASP1 BCL2L11 BCL3 BCL7B BEX1 BIRC5 BLVRA BLVRB BMP2K BNIP3L BOK BPGM BPI BST1 BTG3 BTLA BUB1 C1GALT1C1 C1QB C1QC C2 C3AR1 C5AR1 CA1 CA4 CAMK1G CAMP CAPG CAPZA1 CARD16 CASP3 CAT CAV1 CCL2 CCL8 CCNA2 CCNB1 CCNB2 CCNE1 CCNE2 CCNF CCNH CCR1 CCR2 CCRL2 CD14 CD163 CD164 CD177 CD19 CD24 CD300C CD38 CD55 CD58 CD68 CD79A CD79B CDA CDC20 CDC34 CDC45 CDCA5 CDCA7 CDCA7L CDK12 CDKN1A CDKN3 CDT1 CEACAM1 CEACAM6 CEACAM8 CEBPA CEBPB CEBPE CENPA CENPE CENPM CENPN CENPU CEP55 CES1 CFC1B CFP CHAF1B CHEK1 CHI3L1 CHMP5 CHPT1 CHSY1 CIAO2A CIMAP1B CITED4 CKAP2L CKAP4 CKS2 CLEC12A CLEC1B CLEC4D CLEC5A CLEC7A CLIC4 CMPK2 CMTR1 CNIH4 COCH COL17A1 COMMD8 COPS2 CORO2A COX5A COX7B CPEB4 CPNE8 CR1 CRACR2B CREB5 CREG1 CRISP3 CSF2RA CSRNP1 CSTA CTNNAL1 CTSD CTSE CTSG CXCL1 CYB5R4 CYFIP1 CYP2J2 CYP4F3 CYP51A1 CYSLTR1 DACH1 DCAF12 DCAF13 DCLRE1A DDA1 DDX60 DDX60L DEFA1 DEFA1B DEFA3 DEFA4 DEFB1 DEPDC1B DERA DESI1 DGAT2 DHDDS DHRS9 DHX58 DICER1 DIPK1B DLGAP5 DMXL1 DNAJC13 DOK3 DPYSL5 DRAM1 DSCC1 DSE DTL DYNLT5 DYSF E2F2 EAF2 ECHDC3 ECT2 EDEM3 EGR1 EHD4 EIF1B EIF2AK2 ELANE ELL2 EMILIN2 EMP1 ENTPD1 EPB42 EPHB2 EPSTI1 ERO1A ETFRF1 ETNK1 ETV7 EVI2B EXO1 EXO5 EZH2 F11R F12 F2RL1 F5 FABP5 FAH FAM13A FAM89A FANCI FAR2 FBN2 FBXO28 FBXO6 FCAR FCGR1A FCGR2A FCN1 FCRL5 FECH FEN1 FES FFAR2 FGF6 FH FHL2 FKBP1A FLVCR2 FPR2 FRAT2 FSCN1 FSTL3 FUT4 FXYD6 G3BP1 G6PD GABARAP GABARAPL2 GADD45A GADD45B GADD45G GAPDH GBA1 GBP1 GCA GCNT2 GGH GINS2 GK GLB1 GLDC GLRX2 GLRX5 GMDS GMNN GMPR GNA15 GNB4 GNG10 GNG7 GP1BA GPBP1L1 GPER1 GPR160 GPR84 GRINA GRN GSN GSPT1 GSTO1 GTF2IRD2B GYPB GYPE H1-0 H1-2 H2AC18 H2AC20 H2BC12 H2BC17 H2BC5 H2BC9 H3C4 H4C14 H4C5 H4C8 HAGH HAL HBD HBE1 HBEGF HBM HBQ1 HCFC1R1 HCK HDAC4 HEBP2 HELLS HELZ2 HEMGN HERC5 HERC6 HERPUD2 HESX1 HHEX HIF1A HJURP HK2 HLX HMBS HMGA1 HMGB1 HMGB2 HMMR HNRNPC HNRNPLL HP HPS1 HPSE HRK HSPA1A HSPA1B HSPA4 HTATIP2 HYAL3 ICA1 ID1 IDE IDH1 IFI27 IFI27L1 IFI27L2 IFI35 IFI44 IFI44L IFI6 IFIH1 IFIT1 IFIT1B IFIT2 IFIT3 IFIT5 IFITM2 IFITM3 IFNGR2 IGF2BP3 IGLL1 IL1R2 IL1RN IMPA2 INTS7 IPO11 IRAK3 IRF2 IRF4 IRF7 ISG15 ITFG1 ITGAM JCHAIN JDP2 JSRP1 JUP KBTBD11 KCTD14 KDELR2 KEL KIF11 KIF14 KIF20A KIFC1 KLF1 KLHDC8B KLHL14 KLHL2 KNTC1 KPNA2 KYNU LACTB LAMA5 LAMP2 LAMP3 LAMTOR5 LAP3 LAPTM4B LCN2 LGALS3 LGALS3BP LGALS8 LGALSL LHFPL2 LILRA2 LILRA5 LILRA6 LILRB4 LMNB1 LMO2 LMTK2 LPAR1 LPCAT2 LRG1 LRP10 LRP3 LSM5 LTA LTBR LTF LXN LY6E LY96 LYL1 LYPLA1 MACROH2A1 MAD2L1 MAD2L1BP MAFB MANSC1 MAOA MAP1LC3A MAP2K3 MAPK14 MAPK6 MARCHF3 MARCHF8 MARCKS MAZ MCM10 MCM2 MCM4 MCM6 MCTS1 MCU MED20 MED25 MED28 MEFV MELK MERTK MFF MGAM MGAT3 MGST1 MGST2 MLKL MMP8 MMP9 MND1 MOB1A MOSPD2 MOXD1 MPO MRPL13 MRPL15 MRPL19 MRPL35 MRPL42 MRPL44 MS4A1 MS4A3 MS4A4A MSRA MSRB1 MT1A MT1E MT1F MTARC1 MTDH MTHFD1L MTHFD2 MTMR3 MTX1 MTX2 MUC1 MUC6 MX1 MX2 MXI1 MYB MYL6B MYOF NACC2 NAGK NAIP NCAPG NCF2 NCF4 NCOA7 NDUFV3 NEK2 NEXN NFE2 NFIL3 NHLRC2 NIBAN2 NINJ2 NME1 NMI NOCT NOP10 NOTCH2 NPL NQO2 NSUN7 NT5C2 NTSR1 NUF2 NUSAP1 OAS1 OAS2 OAS3 OASL OCRL OIP5 OLFM4 OLFML2A OLR1 OPLAH OR2B2 ORM1 ORM2 OSBP2 OSBPL10 OTOF P2RY2 PADI4 PAICS PANX2 PAPSS1 PAQR4 PARM1 PARP14 PARP9 PBK PCLAF PCNA PCOLCE2 PDHX PDIA5 PDLIM7 PELO PFKFB3 PFKFB4 PGAP1 PGLYRP1 PGM2 PGS1 PHGDH PI4K2B PIK3AP1 PIM3 PIP4P2 PIWIL4 PKD2L1 PLA2G4C PLAC8 PLD1 PLD3 PLEK2 PLEKHF2 PLIN3 PLK4 PLPP3 PLPP5 PLSCR1 PLXDC2 POC1A POLA2 POLE2 POLQ POU2AF1 PPARG PPP1R12B PPT1 PRC1 PRDX4 PRPS2 PRTN3 PSAT1 PSG3 PTMA PTPN20 PTPRF PTPRO PTS PTTG1 PUDP PYGL QPCT QSOX1 RAB30 RAB3IL1 RAD51AP1 RAP1GAP RASGRP3 RBBP4 RBBP8 RBCK1 RBM18 RBM38 RBM47 REC8 RELB RENBP RETN RFESD RGL1 RGL4 RGS1 RHCE RHD RIGI RIN2 RIOK3 RNASE1 RNASE2 RNASE3 RNASE4 RNASE6 RNF10 RNF123 RNF14 RNF182 RNF213 RNPEP ROCK1 RPIA RPL29 RPS27L RPS7 RRAGD RRM2 RSAD2 RTCA RTP4 RUMY4 RUNDC3A S100A11 S100A12 S100A6 S100A8 S100P SAMD9 SAMD9L SAMSN1 SAP30 SAR1B SC5D SCARB2 SCD SCO2 SCPEP1 SDC1 SDHB SDHD SDSL SEC14L1 SEC23B SEC24A SEC61G SELENBP1 SEMA6B SERPINB1 SERPINB10 SERPINB2 SERPING1 SERTAD1 SESN3 SF3B6 SGPP2 SH3GL1 SIGLEC1 SIGLEC16 SIGLEC5 SIL1 SIPA1L2 SIRPA SIRPB1 SKA2 SLC16A3 SLC16A5 SLC16A6 SLC1A5 SLC22A15 SLC22A16 SLC22A4 SLC25A39 SLC26A8 SLC27A2 SLC2A11 SLC2A3 SLC2A5 SLC30A1 SLC35A5 SLC35F2 SLC36A1 SLC38A10 SLC39A11 SLC43A2 SLC44A1 SLC49A4 SLC4A1 SLC66A2 SLC6A9 SLC71A1 SLC7A5 SLFN11 SLPI SMARCD3 SMC3 SMOX SNAPC3 SNX3 SNX8 SOCS3 SORT1 SP100 SP110 SPATS2L SPC24 SPCS3 SPDYE1 SPI1 SPRY2 SPTA1 SQOR SRRD ST3GAL2 ST3GAL6 ST6GALNAC4 STAG3 STAP1 STAT1 STAT2 STIL STK17B STK3 STMN1 STOX2 STRADB STX3 STX7 SUB1 SUMO1 SWAP70 SYVN1 TACC3 TACO1 TACSTD2 TAF9 TAGAP TALDO1 TANK TBC1D2 TBPL1 TCEAL9 TCN1 TCN2 TCP11L2 TDRD7 TDRD9 TELO2 TENT5A TENT5C TERF1 TESMIN TFAM TFDP1 TFE3 TFF3 TGM2 TIMD4 TIMELESS TIMM10 TIMM17B TIMM8B TIMP2 TK1 TLR1 TLR4 TLR7 TLR8 TMCC2 TMED7 TMEM144 TMEM167A TMEM45A TMEM51 TMOD1 TMPO TMT1A TMT1B TNFAIP6 TNFRSF13C TNFRSF17 TNFSF13B TNS1 TNS3 TOM1 TOM1L2 TOP2A TOR1B TP53I3 TPCN2 TPRA1 TPST1 TPX2 TRAK2 TRIB1 TRIM10 TRIM25 TRIM6 TRIM7 TRIP13 TRIP6 TRPM2 TSC22D1 TSNAX TSPAN13 TSPO TTK TUBA1B TUBA1C TUBB2A TXN TXNDC17 TXNDC5 TXNL1 TYMP TYMS UAP1L1 UBA3 UBE2C UBE2J1 UBE2L6 UBE2O UBE2T UBTD1 UBXN6 UHRF1 UNC93B1 UQCR10 UQCRB UQCRFS1 UQCRH UQCRQ USP18 USP48 USP6NL VAMP4 VCF1 VKORC1L1 VNN1 VPREB3 VPS37A VPS37C VSIG4 VSTM1 VWCE WASHC4 WBP2 WFDC1 WSB2 XAF1 XK YBX3 YIPF4 YOD1 YWHAH ZBTB32 ZBTB7B ZC3HAV1 ZDHHC12 ZDHHC19 ZNF280D ZNF593 ZNF679 ZWINT ZYX
Column: 13075_2016_1050_MOESM1_ESM.xlsx-upregulated_genes_NC_vs_SLE_LN-Data_Supplement_1-4

Genes (518): ABCA1 ABCA13 ACOT9 ACP3 ACSL1 ACVRL1 ADAM15 ADAMTS2 ADAP2 ADIPOR1 ADM ADORA3 AGPAT2 AHSP AKIRIN2 ALOX5 AMPH AMY1A ANG ANKRD33 ANXA3 ANXA4 ARG1 ARHGAP18 ARHGAP24 ARL4A ASF1B ASGR2 ASPM ATG7 ATL3 ATP6V0A1 ATP6V1A AURKB AZU1 B4GALT5 BAMBI BCL3 BEX1 BIRC5 BLVRA BLVRB BMP2K BNIP3L BPI BST1 BTG3 BTLA BUB1 C1QB C1QC C2 C3AR1 C5AR1 CA1 CA4 CAMK1G CAMP CAPG CAPZA1 CARD16 CAT CAV1 CCL2 CCNA2 CCNB2 CCR1 CCR2 CD14 CD163 CD164 CD19 CD24 CD38 CD58 CD68 CD79B CDA CDC20 CDCA5 CDCA7 CDKN3 CDT1 CEACAM1 CEACAM6 CEACAM8 CEBPA CEBPE CENPM CENPN CEP55 CES1 CFP CHEK1 CHI3L1 CHMP5 CHPT1 CIAO2A CIMAP1B CITED4 CKAP4 CKS2 CLEC12A CLEC4D CLEC7A CLIC4 CMPK2 CNIH4 COCH COL17A1 COPS2 COX7B CPNE8 CREB5 CREG1 CSF2RA CSTA CTNNAL1 CTSD CTSG CYB5R4 CYFIP1 CYP4F3 DCLRE1A DDX60 DDX60L DEFA1 DEFA4 DERA DHDDS DHRS9 DICER1 DIPK1B DLGAP5 DMXL1 DOK3 DRAM1 DSE DTL DYSF E2F2 EAF2 ECHDC3 ECT2 EDEM3 EGR1 EHD4 EIF1B EIF2AK2 ELANE ELL2 EMILIN2 ENTPD1 EPHB2 EPSTI1 ERO1A ETNK1 EVI2B EZH2 F11R F5 FABP5 FAH FAM89A FAR2 FBN2 FBXO6 FCGR1A FCGR2A FCN1 FCRL5 FEN1 FES FH FHL2 FPR2 FSCN1 FUT4 FXYD6 G3BP1 GABARAPL2 GADD45A GADD45B GAPDH GBP1 GCA GINS2 GLB1 GMNN GNA15 GNB4 GNG10 GNG7 GPR160 GPR84 GRINA GRN GSN GYPE H1-0 H1-2 H2AC18 H2BC12 H2BC17 H2BC5 H4C14 H4C5 H4C8 HAL HBD HBM HCK HEBP2 HEMGN HERC5 HERC6 HERPUD2 HESX1 HHEX HIF1A HJURP HK2 HLX HMGA1 HMGB1 HMGB2 HMMR HNRNPC HP HPSE HSPA1A HSPA4 HTATIP2 ICA1 ID1 IDH1 IFI27 IFI27L2 IFI35 IFI44 IFI44L IFI6 IFIH1 IFIT1 IFIT3 IFITM2 IFITM3 IFNGR2 IGF2BP3 IL1R2 IL1RN IMPA2 IRAK3 IRF4 IRF7 ISG15 ITFG1 ITGAM JDP2 JUP KBTBD11 KIF11 KLHL14 KLHL2 KPNA2 KYNU LACTB LAMP2 LAMP3 LAP3 LAPTM4B LCN2 LGALS3 LGALS3BP LGALS8 LHFPL2 LILRA2 LILRA6 LILRB4 LMO2 LRG1 LRP3 LTBR LTF LXN LY6E LYPLA1 MACROH2A1 MAD2L1 MAFB MCM4 MCTS1 MED25 MELK MERTK MGST1 MGST2 MMP8 MMP9 MOSPD2 MOXD1 MPO MRPL15 MS4A1 MS4A4A MTDH MTMR3 MX1 MYB MYL6B MYOF NACC2 NAGK NAIP NCAPG NCF2 NCF4 NEXN NFIL3 NHLRC2 NIBAN2 NME1 NMI NOTCH2 NPL NQO2 NTSR1 NUSAP1 OAS1 OAS2 OAS3 OASL OIP5 OLFM4 OLFML2A OLR1 OPLAH OR2B2 ORM1 OSBP2 OTOF PADI4 PAPSS1 PAQR4 PARM1 PARP14 PARP9 PCLAF PCNA PCOLCE2 PDHX PDIA5 PDLIM7 PGLYRP1 PI4K2B PIK3AP1 PIM3 PIP4P2 PIWIL4 PLD3 PLEKHF2 PLK4 PLPP5 PLSCR1 PLXDC2 POLQ POU2AF1 PPARG PRC1 PRDX4 PRTN3 PTMA PTPRO PTTG1 PYGL QPCT QSOX1 RASGRP3 RBBP4 RBBP8 RBM47 REC8 RELB RENBP RETN RGS1 RIN2 RNASE1 RNASE2 RNASE3 RNASE4 RNASE6 ROCK1 RPL29 RPS7 RSAD2 S100A11 S100A12 S100A6 S100A8 S100P SAMD9L SAMSN1 SAP30 SAR1B SCO2 SCPEP1 SDHD SEC23B SEC24A SERPINB1 SERPINB10 SERPINB2 SGPP2 SIGLEC1 SIGLEC16 SIGLEC5 SIRPA SLC16A3 SLC22A15 SLC22A4 SLC26A8 SLC2A11 SLC2A5 SLC30A1 SLC35A5 SLC36A1 SLC38A10 SLC44A1 SLC71A1 SLFN11 SLPI SMARCD3 SNX8 SORT1 SP110 SPATS2L SPCS3 SQOR ST3GAL6 ST6GALNAC4 STAG3 STAP1 STAT1 STK17B STRADB STX7 SUB1 SUMO1 SWAP70 TACC3 TACSTD2 TAF9 TAGAP TALDO1 TANK TBC1D2 TCEAL9 TCN2 TDRD9 TENT5A TFAM TFDP1 TFE3 TFF3 TIMD4 TIMP2 TK1 TLR1 TLR4 TLR7 TLR8 TMEM144 TMEM167A TMEM45A TMT1A TNFAIP6 TNFRSF13C TNFSF13B TNS3 TOP2A TP53I3 TPST1 TPX2 TRIB1 TRIM25 TRIM7 TRIP13 TRIP6 TSNAX TSPAN13 TSPO TUBB2A TXN TXNDC5 TXNL1 TYMP TYMS UAP1L1 UBA3 UBE2C UBTD1 UHRF1 UQCRB UQCRFS1 UQCRH USP18 USP6NL VNN1 VPREB3 VSIG4 WASHC4 WSB2 YOD1 YWHAH ZBTB32 ZDHHC12 ZYX
Column: 13075_2016_1050_MOESM1_ESM.xlsx-gene_exprn_for_552_common_genes-Data_Supplement_S1-5

Paper: PMC4942934 (part 2 of 2)
